Paper: PMC10645882
Gene lists read by software from the paper's tables and supplementary files (Rummagene). Names were converted to human gene symbols, whatever the organism studied; row order is not kept.

Column: 41598_2023_Article_46655.nxml--Phenotype
Caption: network components are predominantly formed by genes with the same differential expression trend. Table **1**  Top and bottom five deferentially expressed genes each HCGenesBALLEPHA7KLKP1OR5P2DSC3TALLOR10T2RNU7-7POR10R3PPCDH10MMMAGEC1LINC01518MAGEA3MAGEA6AMLPRAMEPCDH7IGF2BP1
Genes (11): DSC3, EPHA7, IGF2BP1, MAGEA3, MAGEA6, MAGEC1, OR10T2, OR5P2, PCDH10, PCDH7, PRAME

Column: 41598_2023_46655_MOESM1_ESM.xlsx-HCs_intersection_network_100k_M-Source
Caption: of a single giant component, while the cancerous networks have several smaller components (Fig. **1**)  Supplementary Information 1
Genes (871): A1BG, ABCB8, ABHD12B, ABHD15, ABI3, ACOT1, ACSL6, ACVR2B, ADAR, ADORA2A, AGAP9, AHCY, AHNAK2, AHSA1, AHSP, AK1, AKAP7, AKAP9, AKR1C1, ALAS2, ALG1L2, ALKBH7, AMPH, AMZ2, ANGEL1, ANGPTL1, ANK1, ANKRD36, ANKRD36B, ANKRD37, ANKS6, ANLN, ANTXR2, ANXA2, ANXA9, AOC2, AP1G1, AP2S1, APLP1, APOBEC3C, APOBEC3D, APOBEC3F, APOL1, APPL1, ARFGAP2, ARHGAP11A, ARHGAP5, ARHGEF5, ARID4A, ARL17A, ARSG, ART4, ASF1B, ASPM, ASTL, ATAD2, ATAD5, ATF3, ATG9B, ATP5F1D, ATP5F1E, ATP5MC1, ATP5MC2, ATP5MC3, ATP5ME, ATP5MF, ATP5PF, ATP6V1C2, ATXN7L2, AURKA, AURKB, AZU1, BACC1, BANF1, BCR, BEX3, BIRC5, BIRC6, BLOC1S4, BMI1, BOD1L1, BOP1, BPI, BRCA1, BRD7, BRIP1, BRIX1, BSDC1, BTBD19, BTG3, BTN2A1, BTN2A2, BTN3A1, BTN3A2, BTN3A3, BUB1, BUB1B, C11orf21, C17orf107, C17orf67, C19orf44, C1QA, C1QB, C1QC, C1orf226, C5AR1, C5orf58, C8orf88, CA1, CACFD1, CACNA1C, CACTIN, CALU, CAMK1, CAMLG, CAMP, CAPN14, CAPS, CAPS2, CARD14, CARD16, CASTOR2, CBX5, CCDC125, CCDC144A, CCDC183, CCDC200, CCDC39, CCDC59, CCDC74A, CCDC78, CCDC9, CCDC92, CCL3, CCL3L1, CCL4, CCNA2, CCNB1, CCNB2, CCNG1, CCR10, CCT7, CD177, CD300E, CD3D, CD5L, CD70, CDC20, CDC25A, CDC25C, CDC45, CDC6, CDCA2, CDCA3, CDCA5, CDCA8, CDK1, CDK11A, CDK12, CDKN2A, CDKN3, CDRT4, CDT1, CEACAM19, CEACAM8, CEBPZ, CELF2, CENPA, CENPE, CENPF, CENPI, CEP290, CEP55, CEP72, CERKL, CFAP184, CFAP210, CFL1, CFLAR, CHAF1A, CHAF1B, CHCHD1, CHCHD7, CHML, CHN2, CHPT1, CHTF18, CIAO3, CIITA, CIMAP1B, CIT, CKAP2L, CKLF, CLC, CLSPN, CLSTN3, CLUH, CMPK2, CMTM5, COA3, COG2, COMMD3, COMMD6, COPS2, COQ10B, COX5B, COX6A1, COX6B1, COX6C, COX7B, COX7C, COX8A, CPSF6, CREB3, CRMP1, CSTA, CTHRC1, CUZD1, CWC22, CWF19L1, CXCL12, CXCL2, CXXC5, CYGB, CYP4F3, CYP4V2, CYREN, DARS2, DBH, DCAF15, DDIT3, DDOST, DDX11, DDX21, DDX28, DDX3Y, DDX56, DDX60, DEFA3, DENND4A, DENND5B, DEPDC1, DHRS4, DHX38, DIAPH3, DLAT, DLGAP5, DMGDH, DMPK, DMTN, DNAJB1, DNAJB11, DNAJC8, DOK1, DPH5, DSCC1, DSN1, DTL, DTX3L, DUSP1, DUSP2, DUSP8, E2F1, E2F8, E4F1, EEF1B2, EFHC2, EFR3B, EGR1, EHD4, EIF1AY, EIF2A, EIF2AK2, EIF2S3, EIF3D, EIF3E, EIF3F, EIF3G, EIF3H, EIF3K, EIF3L, EIF4B, EIPR1, ELANE, ELOB, ENDOU, EP300, EP400, EPB42, EPSTI1, EPX, ESAM, ESCO2, ESPL1, ESR2, ETV5, EVC, EXO1, EXOC5, EXOC8, FADS1, FAHD2B, FAM153A, FAM209A, FAM229A, FAM90A1, FANCI, FARP1, FAU, FBL, FBXL8, FBXO22, FBXO39, FBXO44, FBXW5, FCGR2C, FCGRT, FCMR, FCRL1, FCRL2, FEM1B, FERRY3, FGF17, FGFBP2, FKBP14, FKBP1A, FKBP5, FLNB, FNDC11, FOS, FOSB, FOXD2, FOXM1, FOXO3B, FPR1, FRAT1, FTCD, FTH1, FTL, FTSJ3, FUT4, GAL3ST4, GALNT6, GATD3, GBA1, GBP1, GCC1, GINS2, GINS4, GK, GMIP, GMPR2, GNLY, GNRH1, GOLGA6L10, GOLGA6L9, GOLGA7, GOLGA8N, GOLGA8O, GP6, GPATCH8, GPHRA, GPR162, GRIN1, GRIN2C, GRPEL1, GSTM2, GTF2H2, GTPBP1, GTPBP4, GTSE1, GUCY1A1, GYPA, GYPB, GZMA, GZMB, HAAO, HADHA, HAUS2, HBA1, HBA2, HBB, HBM, HCAR2, HCFC1, HDAC10, HDGFL3, HELZ, HELZ2, HERC2, HERC5, HERC6, HHIP, HJURP, HMGCR, HMGN2, HMMR, HNRNPA1, HNRNPA1L3, HOXA1, HOXA10, HOXA2, HOXA3, HOXB2, HOXB3, HPS6, HSD17B7, HSF5, HSP90AA1, HSPA1A, HSPA1B, HSPA6, HSPB1, HSPD1, HYOU1, ICAM2, IDI1, IER2, IFI27, IFI35, IFI44, IFI44L, IFI6, IFIH1, IFIT1, IFIT1B, IFIT2, IFIT3, IFNAR2, IFT70A, IGBP1, IGIP, IGSF22, IL2RB, IMP3, INSL3, IQGAP3, IRAK3, IRF2BP1, IRF7, IRF9, ITFG2, ITGA2, ITGB3, JAG2, JUNB, KBTBD6, KCNMB3, KCTD17, KDM5D, KDM6B, KEL, KHSRP, KIF11, KIF14, KIF15, KIF18B, KIF20A, KIF23, KIF2C, KIF4A, KIFC1, KLF1, KLF3, KLHL28, KLRD1, KNL1, LAG3, LAP3, LBX2, LCAT, LCN2, LDHA, LDLR, LIG1, LILRA1, LILRA6, LIMK2, LOC102724023, LOXL1, LRP2BP, LRRC37A, LRRC37B, LRRC61, LSM14A, LSM5, LTB4R, LTF, LUC7L3, LY6E, LYPLA1, LYSMD2, MAN1A1, MANF, MAP3K20, MAP3K21, MARK4, MBNL1, MCM10, MCM2, MCM3, MCM4, MCM5, MCM6, MED12L, MED31, MELK, MELTF, METTL18, METTL2A, MGAM, MKI67, MKNK1, MMP8, MPST, MRFAP1, MRNIP, MRPL13, MRPL54, MRPS6, MSH5, MSN, MST1, MT1E, MT1F, MT1G, MT1X, MX1, MYBBP1A, MYBPC2, MYO18A, NAA15, NACA2, NAMPT, NARF, NAT10, NBPF10, NBPF14, NCAPG, NCAPG2, NCAPH, NCF1, NDC80, NDUFA11, NDUFA2, NDUFA3, NDUFAB1, NDUFB7, NEIL3, NEK2, NFKB1, NFKB2, NFKBIA, NFKBIE, NIPBL, NLRC5, NOA1, NOLC1, NOMO1, NOP16, NPEPL1, NPIPA1, NPIPB4, NPRL2, NR1I3, NR4A1, NRGN, NSA2, NUDT22, NUF2, NUP155, NUS1, NUSAP1, OAS1, OAS2, OAS3, OASL, OBSCN, ODC1, OLA1, OR2W3, OVCH1, OXCT1, P2RX5, P2RY11, PABPC3, PAQR4, PARP14, PARP9, PAX8, PAXBP1, PCDHB10, PCDHB13, PCDHB14, PCDHGA10, PCDHGA11, PCDHGA5, PCDHGA6, PCDHGA7, PCDHGA8, PCDHGA9, PCDHGB2, PCDHGB3, PCDHGB4, PCDHGB7, PCDHGC3, PCDHGC4, PCED1B, PCLAF, PDIA3, PDIA4, PDZD7, PET100, PF4, PFDN5, PGBD4, PGCKA1, PGM3, PHC1, PIK3CA, PILRB, PKD1, PKMYT1, PLCD4, PLK1, PLK4, PNKP, POC1A, POLA1, POLD1, POLE2, POLR2I, POLR2J3, POM121, POU5F1, PPRC1, PRC1, PRG2, PRIM1, PRKCQ, PRKCZ, PRR11, PRR7, PRRC2B, PSMB3, PSMB6, PSMB8, PSMB9, PSME1, PSME2, PSRC1, PTCD3, PTTG1, RAB9B, RACGAP1, RAD51, RAG1, RARA, RASA4, RASSF1, RASSF8, RBBP5, RECQL4, RGPD1, RHAG, RHCE, RHOBTB3, RHOT2, RHPN1, RIOX1, RNASE2, ROMO1, RPL10A, RPL11, RPL17, RPL18, RPL18A, RPL21, RPL22, RPL23, RPL23A, RPL24, RPL26, RPL27, RPL27A, RPL28, RPL29, RPL30, RPL31, RPL34, RPL35A, RPL36, RPL37, RPL37A, RPL38, RPL39, RPL41, RPL6, RPL7, RPLP2, RPS10, RPS13, RPS15, RPS15A, RPS16, RPS20, RPS21, RPS23, RPS27A, RPS4Y1, RPS5, RRM2, RSL1D1, RSRC2, RTEL1, RTL8A, RUMY1, RUMY2, RWDD4, S100A12, S100A4, S100A8, SAMD9, SAMD9L, SART1, SATB1, SBDS, SEC14L4, SELENBP1, SELENOO, SEMA6A, SERPINI2, SERTAD1, SETD1A, SFN, SGSH, SH3RF3, SHCBP1, SIDT2, SIRT7, SKA1, SLC16A1, SLC25A51, SLC44A3, SLC4A1, SLC4A2, SLC8A1, SLC9A3, SLFNL1, SMIM26, SNCA, SNRPN, SOCS2, SPAG5, SPC24, SPC25, SPCS2, SPDYE2, SPG7, SRD5A3, SRGAP2, SRGAP2B, ST6GALNAC4, STARD13, STPG3, STXBP5, SUV39H1, TAP1, TBC1D13, TBC1D9, TCAF1, TCEAL1, TCEAL3, TICRR, TIMELESS, TLR1, TMEM126A, TMEM176A, TMEM248, TMSB15B, TMSB4X, TMSB4Y, TNFRSF10A, TNFRSF14, TNFRSF18, TNK2, TOP2A, TOR1A, TPI1, TPPP, TPX2, TROAP, TTN, TUBA1B, TUBA4A, TUBB, TYMS, U2AF1, UBL5, UQCR11, UQCRH, URB2, USP18, USP6, USP9Y, UTY, VLDLR, VN1R1, WASHC2A, WDFY3, XCL1, ZBED3, ZBED6, ZEB1, ZEB2, ZFP28, ZKSCAN7, ZNF100, ZNF107, ZNF134, ZNF154, ZNF19, ZNF211, ZNF227, ZNF264, ZNF273, ZNF28, ZNF286A, ZNF304, ZNF347, ZNF37A, ZNF383, ZNF416, ZNF417, ZNF419, ZNF426, ZNF429, ZNF431, ZNF432, ZNF433, ZNF443, ZNF468, ZNF471, ZNF486, ZNF493, ZNF525, ZNF528, ZNF529, ZNF540, ZNF551, ZNF552, ZNF557, ZNF568, ZNF586, ZNF587, ZNF587B, ZNF611, ZNF613, ZNF614, ZNF628, ZNF667, ZNF671, ZNF675, ZNF701, ZNF747, ZNF761, ZNF765, ZNF766, ZNF793, ZNF813, ZXDA

Column: 41598_2023_46655_MOESM1_ESM.xlsx-HCs_intersection_network_100k_M-Target
Caption: of a single giant component, while the cancerous networks have several smaller components (Fig. **1**)  Supplementary Information 1
Genes (769): ACOT2, AKR1C2, ALAS2, ANK1, ANKRD36C, AOC3, APOBEC3D, APOBEC3F, APOBEC3G, APOL2, ARHGEF5, ARID4B, ASB14, ASIC3, ASPM, ATG13, ATP5F1D, ATP5PO, ATRX, AURKB, BCL2L1, BIRC5, BOD1L1, BRIP1, BTN2A2, BTN3A1, BTN3A3, BUB1B, C1QB, C1QC, CA1, CASP1, CCDC74B, CCL3L1, CCL4, CCL4L2, CCNA2, CCNB1, CCNB2, CD3G, CD5L, CDC20, CDC25C, CDC45, CDC6, CDCA2, CDCA3, CDCA5, CDCA8, CDK1, CDK11B, CDKN3, CDT1, CEACAM8, CENPA, CENPE, CENPF, CENPH, CENPI, CENPM, CENPN, CENPO, CEP55, CHERP, CHRNE, CIT, CKAP2L, CLSPN, CLSTN3, CMTM1, CNTNAP1, COMMD3, COX5B, COX6B1, COX6C, COX7B, COXFA4, CPT1B, CPVL, CTSG, CXCL3, CXCL8, CYB561D1, DDX18, DDX60L, DEFA4, DEPDC1, DGKE, DHRS4L2, DIAPH3, DLGAP5, DMWD, DNAJC1, DSCC1, DTL, DUSP2, E2F1, E2F8, EDC4, EHD3, EIF1AY, EIF2AK2, EIF3H, EIF3K, EIF3L, ELANE, ELOB, EPB41L2, EPB42, EPSTI1, EPX, ESCO2, ESPL1, EVC, EVC2, EXO1, FADS2, FAM209B, FAM229A, FAM24B, FANCI, FASTKD4, FCN1, FCRL2, FCRL3, FEN1, FKBP1C, FOS, FOSB, FOXM1, FPR1, FPR2, FRAT2, FUBP1, FZD6, GALNT12, GBP2, GCC1, GINS2, GLIPR1L1, GNB5, GNGT2, GOLGA4, GOLGA6L9, GOLGA8R, GOLGB1, GPATCH8, GPC2, GPHRB, GSTM4, GTPBP4, GTSE1, GUCY1B1, GYPA, GYPB, GZMH, GZMK, HADHA, HAGHL, HBA1, HBA2, HBB, HBM, HCAR3, HELLS, HELZ2, HEMGN, HERC6, HGH1, HJURP, HMGCS1, HMMR, HNRNPA1L3, HOXA1, HOXA2, HOXA3, HOXA5, HOXA9, HOXB2, HOXB3, HOXB4, HSF4, HSPA1A, HSPA1B, HSPA1L, HSPA6, HSPE1, HSPH1, IER2, IFI44, IFI44L, IFI6, IFIH1, IFIT1, IFIT1B, IFIT2, IFIT3, IFIT5, IGBP1, IGLL5, IL24, IMPDH2, INAFM1, IQGAP3, IRF7, IRF9, IRX5, ITGA4, ITGB3, JAK3, JMY, JUN, JUNB, KBTBD7, KCTD9, KDM5D, KEL, KIF11, KIF14, KIF15, KIF18B, KIF20A, KIF23, KIF2C, KIF4A, KIF9, KIFC1, KIRREL2, KLF1, KLKB1, KLRD1, KMT2D, KNL1, LAP3, LCN2, LCP2, LETMD1, LIG1, LILRA5, LILRB2, LILRB3, LMAN2, LMF2, LOC102724023, LOC102724594, LOXL3, LPAR2, LRP2BP, LRRC26, LRRC37A2, LRRC37A3, LRRC57, LTB4R2, LTF, LYST, LYZ, MAD2L2, MANF, MAP2K7, MARS2, MCM10, MCM2, MCM3, MCM4, MCM5, MCM6, MCM7, MED1, MED13, MELK, METTL2B, MGAM2, MINDY1, MKI67, MMP8, MMP9, MMS22L, MOB3C, MOCS2, MPHOSPH10, MRFAP1L1, MRPL45, MRPL58, MS4A3, MSMO1, MT1G, MT1X, MT2A, MX1, MYBBP1A, MYO18A, NBPF14, NCAPG, NCAPG2, NCAPH, NDC80, NDUFA1, NDUFA13, NDUFA2, NDUFA3, NDUFA9, NDUFAB1, NDUFB10, NDUFB7, NECAB1, NEK2, NFKBIE, NLE1, NLRC5, NOA1, NOB1, NOMO2, NOS1AP, NOS3, NOTCH2, NPIPB5, NPM2, NR4A1, NR4A3, NRG4, NRIP2, NSA2, NUCKS1, NUDT14, NUF2, NUP205, NUSAP1, NUTM2D, OAS1, OAS2, OAS3, OASL, OGG1, OLA1, OLFM4, OPN1SW, OPN3, ORC1, OXER1, P2RY12, P3H3, PABPC3, PARP12, PARP14, PARP9, PBK, PCDHB14, PCDHB9, PCDHGA11, PCDHGA6, PCDHGA7, PCDHGA8, PCDHGA9, PCDHGB2, PCDHGB3, PCDHGB4, PCDHGB6, PCDHGB7, PCDHGC3, PCDHGC4, PCDHGC5, PCLAF, PCNX2, PDIA3, PDIA4, PDIA6, PF4, PFAS, PFDN5, PFN1, PGLYRP1, PHB2, PHF3, PIK3IP1, PIWIL4, PKMYT1, PKN2, PLAG1, PLD4, PLEKHA8, PLK1, PLK3, PLK4, PLPBP, PLSCR1, POC1A, POLA1, POLD1, POLE2, POLR1A, POLR2I, POLR2J, POLR2K, POLR2L, POM121C, POMC, PPAN, PPBP, PPIB, PPP1R15A, PPRC1, PRC1, PRCD, PRDM8, PRF1, PRG3, PRR11, PRR29, PRTN3, PSMB3, PSMB6, PSMB8, PSMB9, PSMC3, PSMC5, PSME2, PSRC1, PTMS, PTTG1, PURA, PUS10, PVR, PWP2, PYGL, RACGAP1, RAD51, RAD51AP1, RAD54L, RAG2, RALGPS2, RAPGEF3, RAVER1, RB1CC1, RBL1, RBM4, RBP5, RCN3, RDH13, RECQL4, REL, RELB, RELL1, RGPD2, RHAG, RHCE, RHOBTB3, RHOT2, RNASE2, RNASE3, RNF31, RNF43, ROMO1, RPA3, RPL17, RPL18A, RPL22, RPL26, RPL27, RPL29, RPL31, RPL34, RPL35A, RPL36, RPL36A, RPL36AL, RPL37, RPL38, RPL41, RPL7, RPL9, RPLP2, RPN2, RPRD1B, RPS10, RPS13, RPS15, RPS15A, RPS18, RPS20, RPS21, RPS23, RPS24, RPS25, RPS27, RPS27A, RPS28, RPS3, RPS4Y1, RPS5, RPS7, RPUSD2, RRM2, RSAD2, RSL1D1, RTL8C, RUMY2, RUMY3, RUMY4, RUVBL2, RWDD2A, S100A6, S100A8, S100A9, S1PR5, SACK1D, SAMD4B, SAMD9L, SAPCD1, SARDH, SAYSD1, SBDS, SCAF11, SCD, SDE2, SDF2L1, SDHB, SEC14L4, SELENBP1, SERHL2, SETD1A, SETD7, SF3B2, SFXN3, SGO1, SGSH, SHCBP1, SIMC1, SKA1, SKA3, SLC12A4, SLC16A6, SLC22A5, SLC25A15, SLC26A11, SLC2A6, SLC38A12, SLC49A4, SLC4A1, SLC4A8, SLC5A3, SLC9A7, SLIRP, SMAP2, SNRPD2, SNRPN, SNURF, SNX25, SOX6, SP100, SPAG5, SPAG6, SPATA9, SPATC1, SPATC1L, SPC24, SPC25, SPDYE2B, SPDYE3, SPDYE6, SPIB, SPRTN, SPTB, SQSTM1, SRCAP, SREBF2, SRGAP2B, SRGAP2C, SRSF7, SSNA1, ST13, ST3GAL6, ST6GALNAC6, STAG3, STAT1, STIP1, STK24, SYNE2, TADA2B, TAF1C, TAF1D, TAGLN, TAP1, TAP2, TATDN1, TBCA, TCEA1, TCEAL4, TCEAL9, TCF19, TCP11L1, TEDC2, TEPSIN, TESK1, TICRR, TIMELESS, TINF2, TK1, TLR6, TM6SF1, TMEM106A, TMEM107, TMEM126B, TMEM140, TMEM176B, TMEM259, TMEM81, TMEM86A, TMEM88, TMOD2, TMPRSS6, TMSB4Y, TMUB1, TMX1, TNFAIP3, TNFRSF4, TNFSF9, TOMM40L, TOMM7, TONSL, TOP1MT, TOP2A, TOR1B, TP53I13, TPR, TPX2, TRABD, TRAIP, TRAPPC12, TRIM10, TRIM58, TRIP13, TRMT112, TROAP, TRPT1, TSPAN32, TSR1, TSSK3, TST, TTC14, TTK, TUBA1C, TUBA4B, TUBB4B, TVP23C, TWF1, TXNDC17, TYMP, TYMS, UBA2, UBA52, UBE2C, UBE2L6, UBL5, UBQLNL, UHRF1, UQCR11, UQCRB, UQCRH, UQCRHL, UQCRQ, URB2, USP18, USP34, USP47, USP9Y, UTP25, UTY, UXT, VCAM1, VCPIP1, VKORC1L1, VMAC, VPS25, VSIG2, WASHC2C, WDHD1, WDR43, WDR49, WDR5B, WDR62, WDR75, WDR76, WDR90, WIPI1, XAB2, XAF1, XCL2, XRCC2, XRRA1, YIF1B, YJU2, ZBTB6, ZC3H11A, ZC3H12A, ZC3H15, ZCCHC3, ZCCHC7, ZCCHC8, ZDHHC11B, ZDHHC18, ZER1, ZFAND1, ZFP36, ZFP36L2, ZFY, ZGRF1, ZKSCAN5, ZMYND10, ZNF107, ZNF117, ZNF142, ZNF197, ZNF211, ZNF23, ZNF232, ZNF273, ZNF277, ZNF281, ZNF367, ZNF415, ZNF416, ZNF431, ZNF45, ZNF461, ZNF470, ZNF493, ZNF497, ZNF527, ZNF530, ZNF543, ZNF548, ZNF551, ZNF562, ZNF571, ZNF581, ZNF587, ZNF587B, ZNF589, ZNF611, ZNF615, ZNF628, ZNF664, ZNF667, ZNF680, ZNF701, ZNF708, ZNF714, ZNF764, ZNF765, ZNF766, ZNF772, ZNF773, ZNF776, ZNF799, ZNF808, ZNF813, ZNF814, ZNF829, ZNF830, ZNF841, ZNF844, ZNF845, ZNF865, ZNF880, ZNF90, ZRANB2, ZW10, ZWINT, ZXDB
